Source: Rummagene, which extracts columns of genes from supplementary tables. Genes are given as human symbols even where the study used another organism, and not in the table's order.

Genes (9): C2, ATP5PF, F5, F2, F3, C4A, C3, C5, F7
Column: 41598_2025_Article_15523.nxml-Table_2-Sample_ID

Paper: PMC12343945
